Source: Rummagene, which extracts columns of genes from supplementary tables. Genes are given as human symbols even where the study used another organism, and not in the table's order.

Genes (3): EXOSC9, EXOSC10, EXOSC2
Column: 41467_2021_23785_MOESM3_ESM.xlsx-Supplementary_Figure_1c-Unnamed_1

Paper: PMC8184945
